Paper: PMC13529783
Gene lists read by software from the paper's tables and supplementary files (Rummagene). Names were converted to human gene symbols, whatever the organism studied; row order is not kept.

Column: v1.xml-Table_1-Capacitance
Genes (6): C2, C3, C4A, C5, C6, C7
